Paper: PMC10949503
Gene lists read by software from the paper's tables and supplementary files (Rummagene). Names were converted to human gene symbols, whatever the organism studied; row order is not kept.

Column: jvi.00153-24-s0001.xlsx-1C_Cyt_24_vs_0-Gene; jvi.00153-24-s0001.xlsx-1E_Cyt_48_vs_0-Gene; jvi.00153-24-s0001.xlsx-1G_Mem_24_vs_0-Gene; jvi.00153-24-s0001.xlsx-1I_Mem_48_vs_0-Gene; jvi.00153-24-s0001.xlsx-1K_Cyt_48_vs_0_Translation-Gene; and 1 more
Genes (1846): TPD52L2, PSMB2, UBE2N, COX6C, CRELD2, RALB, SYNE2, CBR1, XPO1, ANP32E, TPM3, DNAJC10, EPB41L1, RPL23, CSDE1, NDRG1, HMGB3, P4HA2, IDH3A, PGAM1, RRS1, KRT36, MAK16, PPP2CA, PTMS, NUCLEOLIN, MYOF, SEC31A, CAPRIN1, UBA2, SYNGR2, SUPT16H, EPRS1, OXA1L, RDH14, NDUFB10, BZW1, NPEPPS, RPS10, PSMD8, ACTR3, MRE11, PSMA6, LPCAT1, NPC1, PRMT3, RPL17, PIR, LMCD1, CSTF1, ACSL4, SLC25A1, TBCB, SHMT2, MRPL12, KRT1, SRP68, LBR, RTN3, PSMA7, UQCRC2, CUL4B, TNFRSF10A, DDX21, CPD, NAA10, MRPL38, EBNA1BP2, SLC25A5, MACROH2A1, H2AC6, MRPL24, SSB, PYGM, SNRPA, SUGT1, WARS1, TSN, HMOX2, EIF2S1, THBD, HSPB1, RCN2, UQCRQ, EMC2, DDX3X, SOD1, SDF4, PRPF8, ABCF1, YWHAH, SCCPDH, UFC1, MRPS7, MTDH, OSBPL8, RPS8, TES, COPG2, H1-4, ALDH18A1, NONO, CHLSN, AP2B1, RHOA, AUP1, HTATSF1, EIF4H, HUWE1, FEN1, ACTN1, RBM39, PC, CTSL, EIF3D, CISD2, SRSF1, HSPD1, USP9X, ARL6IP1, BYSL, MDH1, YTHDF3, TOMM40, NIP7, LARP1, ALDH7A1, PABPC1, HDGF, VIM, HSPA4L, CDC42, POLR2C, CPNE1, CTSD, HSP90B1, TRMT6, BCAP31, CCT5, MBOAT7, EIF3F, SHTN1, PSMD9, TUBB3, ILF3, TRAM1, VDAC1, RPL28, SPR, DBN1, COXFA4L3, SRRM2, ECHS1, HNRNPM, CFL1, HGH1, PI4K2A, EZR, PRPSAP2, REEP5, MSH2, TBL2, LONP1, ARHGDIA, EIF3H, STAU1, RRP9, GART, SSR1, SUCLA2, RECQL, EIF5A, KIFC3, MRPL28, KRT10, CSE1L, ACP1, SCARB2, TM9SF3, GALM, PPM1B, IDH2, PSMD5, RAB1B, RNH1, PLPBP, MSN, PRDX4, NMT1, TYMP, RNF149, TMX2, RAB2A, EIF6, HRNR, NSF, TPBG, XAB2, EIF4G1, DYNC1I2, MYO18A, ACTR1A, IFI35, PPIB, TBL3, GOT1, NUP85, APMAP, TRIM25, NUDT19, PSMB7, CD59, ECE1, DDOST, SLC39A14, LYPLA1, DPYSL2, EIF3K, GOLGA3, NAT10, CTTN, SNW1, DNAJC3, SQSTM1, PSME4, HNRNPA0, ACAA1, TCEA1, P4HA1, PRPS1, CAP1, PALLD, UBE2Z, PSMG2, SEPTIN9, RPS4X, PTCD3, USO1, ACOT1, IGF2R, PRXL2A, KPNA2, MTHFD1L, BRIX1, DDX17, ARHGAP18, PTGS2, SET, SUPT5H, ACAD9, ENO2, NAA15, PPIF, PCMT1, PITRM1, SEC11A, FAM114A1, XPO5, RPL18A, CSTF3, RTRAF, PSMD11, RPL34, EMD, KRT8, NAPA, NSDHL, CCT6A, VAT1, NOL11, MID1, HNRNPDL, PSMD1, TPT1, AGR2, USP15, GOLT1B, UBA3, APEH, AP1B1, MAP4, SFPQ, VAPA, CMPK1, TMOD3, GNAI2, PUS1, ITPR3, TRA2A, NCAPG, CBX1, IPO9, EDC4, CSTB, LGALS3BP, PRPF4, RUVBL1, GTPBP4, LAMP1, PCK2, PLOD2, RDH11, ETFB, ATE1, GDI1, GNAI1, SPTBN1, BPNT2, NUP107, CAST, TRAP1, AASDHPPT, COQ9, OGDH, EIF3C, RNF13, TWF2, LETM1, ATP5PD, RBBP7, PRMT1, CUL3, PELP1, PNPO, ERO1A, MYO1C, ZNF326, TPP2, AP1G1, NDUFA8, GSTP1, MTHFD1, NUDT21, CAV1, ATIC, ALDH9A1, CLU, NAXE, SEC13, FUS, DPP7, FAM120A, GLOD4, ACTG1, CYFIP1, SOD2, CORO1C, DSTN, COASY, PSMA5, RAB5C, EMC1, HSD17B12, VDAC2, LDHA, S100A4, SDHB, TRMT61A, SEC63, RSL1D1, ASNS, COX5A, DHRS4, H2AC21, GDI2, HSD17B4, PLAUR, PSMD13, ELOC, UBAP2L, SERPINB6, ANXA1, NUP205, CYCS, POLR2A, CAMK2D, ATP6V0D1, STOML2, KPNA6, EIF3I, APRT, SPPL2A, LAMB1, DDX24, RPL27A, CYP4F11, UBXN4, MGAT2, EFHD2, RRP8, ACSL3, IDH1, FKBP10, SLC2A1, OCA2, SCP2, PTMA, STX4, CERS2, BLVRB, CD63, PSMB1, RPS7, CPSF6, DNAJA2, PDHB, GCLC, INA, HGS, SF3A2, BLMH, MOGS, CALU, RAB11A, GTF3C3, ACACA, H2AC18, CHORDC1, BAG3, UBQLN1, LAS1L, CPT1A, COX4I1, TMEM33, DHX15, RPS24, UBE2L3, TAP2, STIM1, VPS26A, ERP29, SUMF2, PSMA3, GLS, PTGES3, MCU, AKAP12, M6PR, H3C1, IARS2, NUP54, MAGT1, YWHAB, HNRNPH1, NME2, GOLM1, STT3A, PRPF6, AGFG1, COL18A1, RPS23, NDUFA9, GPD2, COPE, PPP1R12A, SRPRB, STOM, SARS1, PTBP3, RTCA, FAM50A, SART3, PHB1, TAGLN2, ABCE1, RBM4, VBP1, ANXA11, VPS35, RPL30, CLPTM1, RPL18, CRKL, RPL26, ATP5F1C, S100A10, GPS1, IDE, CTSB, GRSF1, MYBBP1A, FAM3C, YWHAZ, PPP2R2A, CTNNBL1, ACAT1, SRI, TCOF1, ACADSB, RAD50, TOR1AIP1, IMPA1, HNRNPF, RPS20, MRPS18A, SCFD1, TPD52, CYP51A1, EFL1, CTSS, STK24, PDXK, TRMT112, PPP1R7, CORO1B, USP10, METTL1, RPL32, PIGS, PPME1, OSBP, PUF60, NHERF1, EIF2B1, RPSA, ITPRIP, AK1, ADK, FASTKD4, DNAJA3, SNX5, NUDT5, RDX, ARPC1B, UBLCP1, PPP5C, CLTA, LMAN1, BOP1, RAB18, ATP6V1B2, SFXN1, STX7, GFPT1, BZW2, EIF4A1, CD9, WBP2, ZC3HAV1, MRPL11, PFN1, POR, ACBD3, IKBIP, TRIM21, GSS, NUCB2, RNPEP, CEMIP2, PLS1, PCBP1, EPHX1, AKR1C3, PSMC6, RPL15, CYB5B, H3-3A, IPO5, IAH1, PRKDC, GNAS, CLPX, PPP1CB, FSCN1, PGM2, TMEM214, DKC1, COPS2, GNAQ, CTNNA1, NANS, RIGI, NUP88, CLIC1, TIMCC, EIF1AY, CTSZ, PSMD14, FARSB, SERPINB9, CSNK2A1, CEBPZ, LMNB1, SEC62, CNPY2, RBBP4, ADH5, PTRH2, LUC7L2, PRKAR2A, TMEM165, AP2A1, YWHAQ, KHDRBS1, RCC2, CANX, NUP160, SRSF7, PABPC4, SMAD3, RPN2, NOC4L, DCBLD2, SCLY, AKR1C2, HPGD, ECPAS, IK, TRMT10C, CDK1, TBCD, GRPEL1, SNU13, MRPL1, PNPT1, GSR, CKAP4, ABCB6, THEM6, PLEC, ATG3, TWF1, MRPS16, CAPN1, NRP2, RPS15A, DDX27, MAPRE1, EIF2A, RPL21, AKR1B10, SLC27A4, NPTN, NLN, TXNDC17, ATP6V1H, UROD, RALY, SRP19, TNFRSF10B, STIP1, TIPRL, HNRNPL, COPS4, ETFA, HM13, CLIP1, U2AF2, TAP1, SPATS2L, PAICS, YARS1, NOP56, PMPCA, RRAS2, DDB1, NEU1, GNAI3, EIF5B, MAP7D1, NRP1, RPL24, TMED10, GCLM, FBL, FA2H, ST13, SRP9, ARL6IP5, PPM1G, EIF3B, RPS17, DNAJB1, MMS19, GNA13, CLTC, CRK, RPL10, GFM2, EIF3J, ATP6V1E1, AP3M1, RPS13, NRDC, PDHA1, ARL8B, RRP15, PRPSAP1, PPID, COX20, SLIRP, CYRIB, ILF2, ALPL, TIMM50, HNRNPA1, LYAR, CS, TPM1, CSNK2A2, TCP1, RPL5, PSMA2, DARS1, RAB14, COX6B1, HIBADH, P4HB, RPLP1, POLD1, UQCRFS1, ACSS2, CCT7, DDX39B, SCRIB, XRCC6, RRM1, PGLS, RAP1GDS1, YWHAG, CCT3, ERAP1, ATP2C1, TARS1, RPL23A, RPL3, OS9, UTP18, HADH, HNRNPK, LASP1, RPS2, SNRPA1, FLNA, AARS1, HSPA4, SLC16A1, TSR1, SGPL1, TMEM43, NME1, NUP98, COPA, NUP93, RPS9, AHNAK2, PRRC1, SPCS2, NCAPH, IFIT2, TIA1, GFUS, HAT1, EEF1A1, MYDGF, IL18, GIGYF2, MATR3, PGAM5, NDUFAF2, ELAC2, RARS1, SSRP1, SRSF2, TOR1A, PGK1, PFAS, LEMD2, LSM3, WDR12, TTLL12, CAT, PPP2R1A, HSPA13, HADHA, IMMT, ADSL, RPL27, TMCO1, H1-3, ZC3H15, SHMT1, SEC24C, EMC10, OAT, ALB, ITGA2, RHOB, PSAT1, PCBP2, AP3B1, NCLN, DHCR7, ABCF2, MCM7, EPHA2, FXR2, PLOD3, RBM47, UTP20, IQGAP1, STX12, CD55, OCIAD2, MPST, ARSL, SEPTIN7, ATP6V1A, GLA, GSTO1, NUDCD1, PPA2, SMS, CAD, CCAR1, ABHD10, ACLY, UNC45A, NSUN2, TXN, NAP1L1, RRBP1, NTMT1, RABAC1, SLC27A2, PRPF40A, USP39, ADSS2, FADS2, GANAB, BCKDHA, HSPE1, MRPS23, TOP1, RBM25, PLIN3, RPL9, PFKP, FUBP1, TXNDC5, MRTO4, NUP153, NOB1, NDUFS2, RPA1, DAZAP1, UCHL1, LGALS1, LARS1, TM9SF2, HSPBP1, HFE, IDH3G, LPGAT1, DLAT, MDH2, RPL4, SORD, UBA6, ANXA3, HNRNPU, PPIA, HNRNPC, GGT1, RPS6, MX1, CRTAP, POLR2E, PPP6C, UBA1, KHSRP, TGM2, PPA1, PON2, SEC22B, COPB1, DPP3, BAG2, EEF1G, NUP133, LDLR, CA12, CAPNS1, TMED7, EIF2S3, GDE1, PDCD11, EPS8L2, PTPA, ADAM10, PSMD2, SRM, PTGR1, SLC3A2, MRPL13, SPAG9, HNRNPH2, PDHX, TRMT1L, B4GALT1, MYL6, ACBD5, ACIN1, KRT19, F11R, ME2, SNRPD2, PRKCSH, DDX47, NCSTN, MLEC, APEX1, ITGA5, TOLLIP, DIABLO, GOLGA2, STAT3, NCKAP1, HSPH1, HEXB, TPI1, PLXNB2, DNAJB11, PFKL, H2BC14, TXNRD1, PA2G4, SF3A1, NIBAN2, CBR3, PBDC1, AIP, MRPS28, EEF2, SLTM, EPDR1, RPF2, PEBP1, DDX6, FDPS, ALDH3A1, HNRNPA3, PREB, CNP, GOLGA5, NDUFV1, DDX54, BSG, HSP90AA1, NARS1, EXOSC9, ACP2, RPA2, RPS15, PGRMC1, PDLIM5, OTUB1, SNX6, PHF5A, NAP1L4, EIF3A, ATP5PO, SEL1L, TRIP12, CPNE3, GNS, RPS3, RCN1, COPS8, MCMBP, MT-CO2, NCAPD2, ELAVL1, DHCR24, HSD17B10, DDRGK1, NDUFAF5, CLIC4, PSMA4, SPTAN1, MTREX, MARS1, PMPCB, OLA1, TEX10, PML, ALDH3A2, GAPDHS, MMAB, RPLP0, AGPS, DARS2, SLC7A5, TST, CCT8, SERPINB1, ACOT7, MIA2, HACD3, TNS3, GPAT3, NQO1, HTRA2, RPL22, RPL13A, CIAPIN1, PLSCR1, ARHGEF1, MCM6, WDR43, AIFM1, FHL2, ALDH1A1, PDE12, REXO2, DDX19B, PHB2, CRNKL1, RANBP2, RIC8A, HTATIP2, PSAP, ANXA6, PAK2, EIF2S2, GNE, BAX, HNRNPR, MRPS18B, DNM1L, DCTN1, HDLBP, TUBA4A, SF1, SLC25A12, TXNDC12, NAE1, ARF1, ABHD11, MTA2, MRPS5, PRKAR1A, DDX42, NUMA1, SFXN3, API5, TAF15, CDC5L, BLVRA, GAA, DBNL, RRP1, BUB3, LSS, ABHD12, CSRP1, CYP2S1, CD151, VPS29, DDX56, HYOU1, HACL2, CAND1, FASN, RPS27, LMAN2, HMGA1, SNRNP200, MCM5, SDHA, PEF1, HNRNPUL2, CAP2, CCDC47, AK2, PSMC4, GCN1, ISG15, ITGB1, PARN, RAB5B, UGP2, EGFR, ACTC1, LMO7, NUP155, ERGIC1, SRP14, TRA2B, TGOLN2, NDUFB7, AHSG, CAPZB, CTBP2, TUBB2B, UBTF, UTP15, PSMB6, HSPA1A, PSME2, PRMT5, ICAM1, POLR2B, HK1, PRDX6, BTF3, ATP5F1B, EEA1, AK4, SUCLG1, PGD, TJP1, USP14, RBMX, RRP12, HMGB1, EIF4A3, MRPL39, GFM1, IFIT1, ACAT2, GPRC5A, TEX264, TUFM, PABPN1, MTHFD2, PITPNB, CPOX, S100A6, TKT, SRP72, TOR1AIP2, PSMD4, PIGT, NDUFS1, YBX1, HCFC1, SNRPD1, TRIP13, SSBP1, GMPS, GET3, CNTN1, SERPINE1, CD44, RACK1, STRAP, GRN, TNPO1, SLC25A11, RPL6, DCK, HLA-A, FNDC3B, SACM1L, AHCY, GBA1, SETD3, CNOT12, SGTA, NPC2, SEPHS1, ADISSP, TOMM22, SLK, NUP214, RPS11, PSMC5, TNPO3, ALDH1B1, PARK7, LGALS3, RAB10, AP2M1, SNX1, H1-10, GPI, NUP210, APP, ADRM1, PFKM, DLST, OCIAD1, ABCC1, EIF5, QDPR, NT5C2, TUBB, DERA, ARL3, CNOT1, XRCC5, MRPL23, PYGB, METAP2, PLOD1, KRT6C, IL6ST, ADAM17, PPP4R3A, ALDH4A1, IGF2BP3, KRT2, RAB21, NOMO1, NDUFS7, NUP43, MYO1E, ALDOA, DNAAF5, MRPL15, PLS3, NRBP1, TUBB4B, HLA-B, SRSF10, HADHB, IPO4, CCT4, SARS2, LMNA, DCTN2, RAD23B, MGST1, HSPA5, PDLIM1, MIPEP, NIFK, TKFC, SCO1, PUS7, RBM3, NDUFA13, GRWD1, NT5DC1, POLDIP2, RAB8A, SEC23A, SSR3, MRPS27, FKBP3, RHOG, FLII, CACYBP, TP53I3, TXNRD2, MYO1B, FDXR, HSPA9, SERPINH1, CARM1, HNRNPUL1, RPL35, UBE2V2, DRG1, NOP2, HSDL2, NAMPT, HARS1, HSPA2, MVP, MRPL37, ESYT1, ALYREF, SRRT, UFD1, GALNT2, COLGALT1, PPAT, ARPC4, SPG21, EHD1, VCL, PSPC1, RPS25, UFL1, NPLOC4, RAN, SND1, HINT1, GBF1, THRAP3, ECI1, RPL36A, EEF1B2, PTPN11, DHRS7, KRT9, HNRNPH3, AK3, OGA, LRPPRC, ERLIN1, ZCCHC8, WDR1, CYB5R3, EFTUD2, COPS3, OSGEP, GORASP2, TMEM120A, QARS1, HEXA, IDI1, HDHD5, KRT7, ASPH, PDIA6, INF2, PXN, BCAT2, GNL3, ITGA6, SLC25A3, PHGDH, NOP16, PSME1, DNPEP, PSMB8, SF3A3, RPS27A, SNX3, TIMM44, GLRX3, UBR4, PARP1, TAPBP, CSTF2, EWSR1, PSMA1, FKBP8, DPYSL3, RPN1, DDX50, RPS29, PPP2R5D, MRPL45, CPSF7, SNRPD3, RAB6A, HNRNPAB, ALCAM, CAPN2, KLC1, ITGAV, DNAJA1, RPL13, FTSJ3, HDAC2, RPL36, ARPC2, LAMTOR1, ARCN1, ACO2, PDIA4, SLC25A6, EXOSC6, RPL14, RAC1, RAB27B, MRPL16, PGM3, SNX2, DUT, ATP5PB, RPS26, CAVIN1, AHNAK, CAPZA1, PYGL, SEC23IP, TBCA, PTK2, LAMC1, CAPG, RPS19, PGP, CAPZA2, PTGES2, OAS3, EEF1D, UGGT1, H4C1, ERLEC1, RO60, HNRNPD, SUB1, UBE2O, MRPS34, ATP1A1, EML4, RAB7A, ME1, HIBCH, SQLE, FAHD1, AKR1A1, RAB1A, RANBP1, CALR, VASP, TBXAS1, HNRNPA2B1, ACO1, MPHOSPH10, CTNNB1, CLUH, RBM14, SLC1A5, MCM3, HINT2, RPL7L1, CFL2, PSMD7, FLNB, GARS1, ACTN4, KARS1, FH, SPTLC1, RPL11, GTF3C1, PKM, SART1, FKBP4, ACADVL, CTNND1, LIG1, HLA-C, PRDX1, ENO1, PDIA3, SEPTIN2, ACTR2, GBP1, OGFR, PSMB4, NIPSNAP1, ARPC5, DNAJC7, PNP, COPB2, TMPO, CCT2, PAFAH1B2, PRKCA, RTN4, CYC1, TUBA1C, SCRN1, NOLC1, XRN2, MRPS31, DDX46, VAPB, STAT1, COMT, CYB5A, PFN2, PSMB5, PREP, DAD1, PSMD12, FABP5, H1-2, COTL1, ZNF185, PARP4, DLD, PCBD1, ETF1, ANXA2, OGT, PRPF3, RUVBL2, KIF5B, BKGD, IARS1, POFUT1, EHD2, TMX1, NUTF2, SCAMP3, LAP3, CNDP2, SAFB, CNBP, TLN1, NNT, DDX5, NACA, H2AZ1, UMPS, PRDX5, ITPA, HPRT1, HDHD3, DHX30, DSG2, SRSF6, LACTB2, NSFL1C, PTTG1IP, NOP58, NOL6, ALDOC, PUM3, ENDOD1, STRN, OASL, DNPH1, ATL3, UGDH, G3BP1, AP3D1, NFKB1, DNM1, RPS12, PGRMC2, MYH9, NDUFV2, SH3GL1, PAFAH1B1, G6PD, ZMPSTE24, BPNT1, MAT2B, ECH1, LRRFIP1, RPS3A, SRSF5, MRPL49, RPS18, MELTF, UTP14A, GALK1, IMPDH2, CSNK2B, FAHD2A, NASP, ACADM, MYG1, PDCD6, MRPL47, SRSF3, GSPT1, PVR, AIMP1, EIF3E, QSOX2, TRIM28, MCM4, RPL37, RPL31, AKR1C1, TRIM47, ARPC3, RPL7A, ITGB4, RPL19, GOLGB1, SMC4, USP5, GNA11, EEF1A2, THOC2, APOL2, UPF1, ITGA3, RPL8, UQCRC1, PSMD6, MAP7, EIF4B, HSPA8, TARDBP, EIF4E, TIGAR, SMC2, ZYX, FTO, PRDX3, HSP90AB1, CDK11A, MYO15B, ACAA2, SRSF9, SF3B2, BCCIP, STMN1, NIT2, RAP1B, GTF2F1, FAF2, FKBP9, DYNC1H1, RPS6KA3, TXNL1, FARSA, ITGB5, ANP32A, PURA, CALM2, EIF4G2, PCYOX1, MAT2A, MAP1B, MYADM, GLB1, NDUFS8, GPC1, SNRNP70, PSMC3, MRPS9, PSMD3, SF3B3, ERP44, NSA2, NUCB1, PES1, TUBB6, RNPS1, MRPL17, MINPP1, SDCBP, RPS5, NUP50, GRHPR, LAMC2, ALDH2, LAMB3, HMGCS1, ATP1B3, GNB1, GLO1, MCM2, ACOX1, FDFT1, SLC25A13, CTPS1, G3BP2, ERGIC3, ECI2, RPL10A, CRYZ, C1QBP, POTEJ, EIF2AK2, ACTBL2, ANXA7, SFN, SUPT6H, ATP5F1A, TALDO1, PODXL, DIAPH1, RHOC, RPL7, ISOC2, RAB5A, EIF3M, DDX1, TMEM109, PTBP1, PSMC1, PEPD, DTYMK, GLG1, SRC, SSR4, RAE1, GMPPB, NUDC, LRRC59, P3H1, JUP, DECR1, CKAP5, EIF3L, LRRC47, SF3B1, IGF2BP1, NOC2L, VCP, PYCR1, KPNA4, ALDH3B1, NPM1, CCAR2, RPL35A, KRT14, KRT18, LDHB, GBE1, RPLP2, LTA4H, FECH, LNPEP, ADH1A, PSMB3, BAG6, ATP2A2, DCTPP1, U2SURP, SYNCRIP, ATL2, TPM4, COPZ1, PSME3, GSN, EXOSC10, RANGAP1, FXR1, TOMM70, LPP, STT3B, HDGFL2, TUBA1A, RPL29, TFG, NHP2, S100A11, KYNU, HMOX1, ERLIN2, CLPP, GTF2I, ETHE1, DCD, SERBP1, GEMIN5, GSTK1, MRPS35, MRPS14, VARS1, NT5E, CBX3, AHSA1, MCCC2, TRNT1, TMX3, BASP1, FN3KRP, SAE1, NNMT, COPG1, TBCE, ALDH16A1, CAVIN2, DIS3, KRT16, RPS14, ARHGAP1, DHX9, PRPF19, YWHAE, SUCLG2, GATD3, DDX18, TACO1, CHMP6, RTCB, PBK, ANKFY1, ANXA5, KTN1, PAFAH1B3, MRPL48, RNF213, PBXIP1, MESD, USP7, PPP2R5E, RBM28, IDH3B, HSPA14, DDX23, KPNB1, PPP6R1, EPB41L2, MGME1, TRIM16, TOP2A, RPL12, SLC2A3, SLC4A1AP, ANP32B, MRPL44, AKR1B1, FAH, THOP1, MEMO1, CIAO1, MRPS22, ABR, XPNPEP1, CHP1, AIMP2, PCNA, CARS1, ADPGK, ZFR, RAD23A, TMED9, ANXA4, RPS16, GOT2, SLC25A24, FUBP3, CDC37, DSP, ESD, NDUFS3, ATP2B1, XPO7, EIF3G, PRPF31, SAR1A, MAP2K1, GTF3C5, ATP1B1, TPR, SNRPB, SURF6, SCD, NCEH1, IPO7, ATXN2L, NHLRC2, SQOR, GLUD1, RPL37A, TFRC, PDCD6IP, LAMP2, ADAR, IFIT3, ACOT9, PGM1, KRT5, GAPDH, GNB2, VMP1, PSMC2, CES1, JMJD6

Column: jvi.00153-24-s0001.xlsx-1K_Cyt_48_vs_0_Translation-Translation
Genes (82): RPS8, RPL10, RPL22, FARSB, EIF3I, VARS1, RPL26, KARS1, RPL27A, RPS15A, RPS3A, RPL18, RPL31, RPS9, RPL17, EIF3J, IARS1, WARS1, AIMP2, MARS1, EEF1B2, RPS5, SRP14, RPS20, RPL12, RPL10A, EIF5B, RPL4, RPL13A, RPS23, RPL9, RPL23, SRP72, RPS7, RPLP0, RPL6, RPL30, RPL35, RPS14, RPS3, EIF2S1, EIF3B, RPS16, EIF3H, APEH, QARS1, RPS2, RARS1, RPS18, EEF1G, EIF3A, RPS4X, RPL8, EPRS1, RPL23A, AIMP1, RPL19, GFM1, EIF3C, RPL7, SSR1, RPL7A, EEF1A2, RPS19, RPL28, RPS6, RPL24, RPL21, RPS13, IARS2, RPL3, EIF3D, FARSA, RPSA, EIF3E, RPS17, RPL14, RPS26, EEF1D, RPL15, NARS1, LARS1

Column: jvi.00153-24-s0001.xlsx-1L_Mem_48_vs_0_rRNA_pro-rRNA_processing_in_the_nucleus_and_cytosol
Genes (57): UTP15, RPS4X, RPS27A, MTREX, RPS9, RPS29, DKC1, RPL28, DIS3, NOL6, PDCD11, RPS8, RPL18, PES1, RPL36A, NOP56, RPS11, RPL7A, EXOSC9, RPL26, RRP9, RPS27, RPS3A, NUCLEOLIN, RPL37, UTP18, RPL18A, RPL35, NOC4L, NOL11, WDR43, RPL6, FBL, RPS6, RPL13A, NAT10, RPS19, TBL3, UTP20, RPL15, RPS23, XRN2, BYSL, RPS18, RPS12, RPL4, RPL7, RPS2, WDR12, RPS3, DDX47, RPL21, RPL32, RPS16, RPS24, RPS13, RPL23
